Source: Rummagene, which extracts columns of genes from supplementary tables. Genes are given as human symbols even where the study used another organism, and not in the table's order.

Genes (1017): A2M, A4GALT, AAK1, ABCD4, ABHD2, ABLIM1, ACACB, ACE, ACKR1, ACKR3, ACTB, ACTG1, ACTN4, ADAM10, ADAMTS6, ADD1, ADGRA2, ADGRF5, ADGRG6, ADGRL4, ADM5, AGRN, AGTRAP, AHNAK, AHNAK2, AKAP13, AKAP9, AKR1C1, AKR1C2, AKR1C3, ALDH1A2, ALDH2, ALKBH7, ANAPC11, ANGPT2, ANKRD10, ANKRD11, ANKRD17, ANKRD29, ANXA11, ANXA3, ANXA4, AOC3, AP2S1, APEX1, APLNR, APOD, APP, APRT, AQP1, ARHGDIB, ARHGEF10, ARHGEF12, ARID1B, ARL15, ARL4A, ARL6IP1, ARL6IP5, ARPC3, ARPP19, ASH1L, ATF3, ATF4, ATL3, ATOH8, ATOX1, ATP1B3, ATP2A3, ATP2B1, ATP5F1C, ATP5MC2, ATP5MC3, ATP5MF, ATP5MG, ATP5MK, ATP5PO, ATRX, AVPR2, B2M, BACE2, BAG3, BCAM, BCAS2, BCL3, BGN, BHLHE41, BIRC3, BMP4, BMP6, BMPR2, BMX, BPTF, BSG, BST2, BTF3, BTG1, BTG2, BZW1, C19orf33, C19orf53, C1orf115, C1orf54, C21orf91, C2CD4B, CA5B, CALCRL, CALD1, CALR, CAMK2N1, CAMSAP2, CAPZA2, CARD19, CAVIN1, CAVIN2, CBR3, CCDC3, CCDC68, CCDC80, CCDC85B, CCDC88A, CCL14, CCL2, CCL23, CCN1, CCN2, CCND1, CCNG2, CCSER2, CD320, CD34, CD40, CD55, CD59, CD63, CD74, CD79B, CD9, CD93, CD99, CDC37, CDC42BPA, CDC42EP3, CDC42EP4, CDC50A, CDH13, CDH5, CDK19, CDKN1A, CDON, CEBPD, CEP68, CEP85L, CERT1, CFH, CFL1, CFLAR, CHCHD2, CHD3, CHMP3, CHST7, CIMAP1B, CIRBP, CLDN11, CLDN15, CLDN5, CLEC14A, CLEC2B, CLEC3B, CLIC1, CLTA, CLU, COL15A1, COL18A1, COLEC12, COMMD6, CORO2A, COTL1, COX4I1, COX5A, COX5B, COX6A1, COX7A2, COX7A2L, COXFA4, CPE, CPVL, CPXM2, CREBRF, CRIM1, CRIP1, CRTAC1, CRYBG3, CSDE1, CSNK1A1, CSNK2B, CSRP2, CST3, CSTB, CTHRC1, CTNNAL1, CTNNB1, CTSC, CTSH, CTSZ, CXCL10, CXCL12, CXCL2, CXCL9, CYB5A, CYB5R3, CYGB, CYP1A1, CYP1B1, CYSLTR1, CYTL1, DAAM1, DACH1, DBI, DDIT4, DDT, DDX21, DEPP1, DIAPH1, DICER1, DIXDC1, DKK3, DLL1, DNAJA1, DNAJB1, DOCK9, DPM3, DPYSL2, DPYSL3, DST, DSTN, DUSP1, DUSP23, DYNC1H1, DYNLRB1, EBF3, EBPL, ECE1, ECSCR, EDF1, EDN1, EDNRB, EEA1, EEF1A1, EEF1B2, EEF1D, EEF1G, EEF2, EFEMP1, EFNB2, EGFL7, EHD4, EIF1, EIF2A, EIF2S2, EIF3D, EIF3E, EIF3F, EIF3G, EIF3H, EIF3I, EIF3J, EIF3K, EIF4A1, EIF4G2, ELF1, ELK3, ELK4, ELN, EMCN, EMILIN2, EMP3, ENO1, ENTPD1, EPAS1, EPB41L2, EPB41L3, EPHX1, EPS8, ERP29, ESAM, ETS2, EVA1C, EXOC6, EZR, F2R, FABP4, FABP5, FAM107B, FAM110D, FAM13C, FAM171A1, FAM174C, FAM241A, FAU, FBL, FBLN2, FBLN5, FBN1, FBXO31, FBXO34, FCGRT, FCHSD2, FGD5, FGF2, FILIP1L, FIS1, FLNA, FLNB, FLOT1, FN1, FNBP1, FNIP2, FOS, FOSB, FOXC1, FOXO1, FOXP1, FRMD4B, FSTL1, FTH1, FXYD5, G0S2, G3BP2, GABARAPL1, GADD45B, GAPDH, GAS6, GATA2, GBP2, GCNT1, GIMAP1, GIMAP4, GJA4, GJC2, GLG1, GLS, GLUL, GMFG, GNAS, GNG11, GOLGA4, GOLGB1, GOLM2, GPM6A, GPR146, GSDMD, GSN, GSTK1, GUCY1A1, H2AZ1, H3-3A, H3-3B, HDGFL3, HEBP2, HEG1, HERC1, HERC2, HES4, HEY1, HIF3A, HIGD2A, HINT1, HIPK1, HLA-A, HLA-B, HLA-C, HLA-DMA, HLA-DMB, HLA-DPA1, HLA-DPB1, HLA-DQA1, HLA-DQA2, HLA-DQB1, HLA-DRA, HLA-DRB1, HLA-DRB5, HLA-E, HLA-F, HMCN1, HMGB1, HMGN3, HNRNPA1, HNRNPF, HNRNPU, HOXD9, HP1BP3, HRCT1, HSD17B11, HSD17B12, HSP90AA1, HSPA1A, HSPA1B, HSPA8, HSPE1, HSPG2, HYAL2, ICAM2, ID1, ID2, ID3, IER2, IER3, IER5L, IFI16, IFI27, IFITM1, IFITM2, IFITM3, IGBP1, IGFBP2, IGFBP3, IGFBP7, IL13RA1, IL1R1, IL33, IL3RA, IL6ST, IMP3, IMPDH2, INPP1, INSR, IRF2BP2, ITGA5, ITGB1, ITGB1BP1, ITGB4, ITM2A, ITM2B, ITPR2, ITSN2, IVNS1ABP, JAG1, JAG2, JAK1, JAM2, JAM3, JCAD, JUN, JUNB, JUND, KAT6A, KAT6B, KCNN3, KCTD12, KLF2, KLF4, KLF6, KLF9, KMT2A, KMT2C, KRT19, KRT7, KRT8, LAMA4, LAMB1, LAP3, LAPTM4A, LAPTM5, LARP7, LCN6, LDLR, LEPR, LGALS1, LGALS3, LGALS9, LIMS2, LMCD1, LMO2, LNX1, LPCAT2, LPP, LRG1, LRIG1, LRP5, LRRC1, LSM2, LTBP1, LTBP2, LTBP3, LTBP4, LTC4S, LY6E, LYST, MACF1, MAFB, MAGT1, MALT1, MAOA, MAP1LC3A, MAP1LC3B, MAP2K2, MAP3K1, MAP3K13, MARCKS, MATN2, MBNL1, MBNL2, MBTPS1, MCTP1, MDFIC, MDM4, MECOM, MEF2A, MEF2C, MEOX1, MET, METRNL, METTL5, MGLL, MGMT, MGP, MGST2, MIER2, MIF, MMP2, MMP28, MMRN1, MRPL36, MRPL43, MRPS21, MRPS24, MRTFB, MSRB3, MT-ND2, MT-ND5, MT-ND6, MT1X, MT2A, MTURN, MTUS1, MYBBP1A, MYC, MYL12A, MYL6, MYLK, MYOF, MYRIP, MZT2B, N4BP2L2, NAA38, NACA, NAMPT, NASP, NBL1, NCK1, NCKAP1, NCOA7, NDRG1, NDRG4, NDUFB10, NDUFB11, NDUFB4, NDUFB9, NEBL, NECAP2, NEDD8, NET1, NEURL1B, NFAT5, NFE2L1, NFIA, NFIC, NFKBIA, NHERF2, NID1, NKTR, NME2, NNMT, NOB1, NOP10, NOP53, NOSTRIN, NOTCH4, NPC2, NPDC1, NPM1, NPTN, NQO1, NR1D2, NR2F2, NR3C1, NRN1, NRP1, NSA2, NTS, NUAK1, NUCKS1, NUDT3, NUDT4, OLFM1, ORAI1, OST4, OTULINL, PA2G4, PABPC1, PACSIN2, PALLD, PALMD, PARVA, PBX1, PCDH19, PCGF5, PCM1, PCMTD1, PCNP, PCSK5, PDCD4, PDCD6, PDE4B, PDE4D, PDLIM1, PDLIM2, PDLIM5, PERP, PFDN5, PFN1, PGM5, PGRMC2, PHACTR2, PHB2, PHIP, PHLDA1, PHPT1, PIEZO1, PIM3, PITPNC1, PLAC9, PLCB4, PLCXD3, PLEC, PLIN2, PLK2, PLLP, PLP2, PLPP1, PLPP3, PLSCR1, PLSCR4, PLVAP, PLXDC2, PLXNA2, PLXND1, PMEPA1, PMP22, PODXL, POLE4, POLR1D, POLR2L, PPA1, PPFIBP1, PPIA, PPIB, PPL, PPP1CB, PPP3CA, PRCP, PRDX4, PRDX5, PREX2, PRKAR1A, PRMT1, PROX1, PRSS23, PSMA2, PSMB8, PSMB9, PSME1, PSME2, PTGIS, PTGS2, PTMA, PTMS, PTPN14, PTPRB, PTPRE, PTTG1IP, PUM1, PXDC1, PXDN, PYCARD, QKI, RAB11FIP1, RAB13, RABAC1, RACK1, RAI14, RALB, RALGDS, RALY, RAMP2, RAP1B, RAPGEF3, RAPGEF5, RASSF8, RASSF9, RB1CC1, RBM17, RBM3, RBMS3, RCN1, RELL1, REST, REXO2, RFK, RFLNB, RGCC, RGS16, RGS3, RHOB, RHOU, RNASEK, RND1, RNF11, RNH1, RPAP3, RPL10, RPL10A, RPL11, RPL12, RPL13, RPL13A, RPL14, RPL15, RPL17, RPL18, RPL18A, RPL19, RPL21, RPL22, RPL22L1, RPL23, RPL23A, RPL24, RPL26, RPL27, RPL27A, RPL28, RPL29, RPL3, RPL30, RPL31, RPL32, RPL34, RPL35, RPL35A, RPL36, RPL36A, RPL36AL, RPL37, RPL37A, RPL38, RPL39, RPL4, RPL41, RPL5, RPL6, RPL7, RPL7A, RPL8, RPL9, RPLP0, RPLP1, RPLP2, RPS10, RPS12, RPS13, RPS14, RPS15, RPS15A, RPS16, RPS17, RPS18, RPS19, RPS19BP1, RPS2, RPS20, RPS21, RPS23, RPS24, RPS25, RPS26, RPS27, RPS27A, RPS27L, RPS28, RPS29, RPS3, RPS3A, RPS4X, RPS4Y1, RPS5, RPS6, RPS6KA3, RPS6KA5, RPS7, RPS8, RPS9, RPSA, RSL1D1, RSPO3, RUNX1T1, RWDD1, RYR3, S100A10, S100A13, S100A16, S100A6, S1PR1, SAP18, SAT1, SCAF11, SCARA3, SCARB1, SEC11A, SEC14L1, SEC61B, SECISBP2L, SECTM1, SELE, SELENOH, SELENOW, SEMA3G, SEPTIN10, SEPTIN11, SEPTIN2, SERBP1, SERF2, SERINC1, SERINC3, SERP1, SERPINE1, SERPINE2, SERPING1, SERPINH1, SERTAD1, SESN3, SH3BGRL2, SH3BP2, SH3BP5, SKI, SKIL, SLC25A25, SLC25A3, SLC25A5, SLC25A6, SLC2A3, SLC38A2, SLC3A2, SLC40A1, SLC41A3, SLC44A1, SLC44A2, SLCO2B1, SLFN5, SLPI, SMAD1, SMAD7, SMIM10, SMIM14, SNAI1, SNCA, SNRPB, SNRPD1, SNRPD2, SNRPF, SNU13, SNX9, SOCS2, SOCS3, SOD2, SOS1, SPARC, SPARCL1, SPATA13, SPEN, SPHK1, SPNS2, SPPL2A, SPRY1, SPTAN1, SPTBN1, SPTLC2, SRGN, SRP14, SRRM1, SRSF1, SRSF2, SRSF3, SRSF5, ST13, ST8SIA6, STC1, STING1, STMN1, STOM, STX7, STXBP6, SULF1, SULF2, SUN2, SYNE1, SYNE2, SYNPO, SYT1, TACC1, TACR1, TAF15, TAGLN2, TBCA, TBX1, TCF25, TEK, TESC, TFF3, TFPI, TGFBR2, TGM2, TGOLN2, THBS1, TIE1, TIMM10, TIMM8B, TIMP2, TIMP3, TLE4, TLE5, TLK1, TLN1, TM4SF18, TM9SF3, TMA7, TMEM14C, TMEM178A, TMEM256, TMEM43, TMOD1, TMOD3, TMSB10, TMSB4X, TMT1A, TNFRSF1A, TNFRSF1B, TNFRSF6B, TNFSF10, TNRC6B, TNXB, TPD52L1, TPI1, TPM4, TPT1, TRIB1, TRIM56, TRIR, TSC22D1, TSC22D3, TSHZ2, TSPAN13, TSPAN2, TSPAN4, TSPAN7, TUBA1B, TXN, TXNDC17, TXNDC5, TXNIP, TYMP, UBA52, UBC, UBE2D3, UBE2V1, UBL3, UBL5, UBXN1, UGCG, UGP2, UPF3A, UPP1, UQCRH, UTRN, UXT, VAMP2, VAMP5, VAT1, VCAN, VDAC2, VEGFC, VEZF1, VPS28, VPS35, VSIR, VWA1, VWF, WSB1, WWP1, WWTR1, XRN2, YAP1, YBX1, YPEL3, YWHAH, YWHAZ, ZBTB20, ZBTB38, ZC3H13, ZEB1, ZFHX3, ZFP36, ZFYVE21, ZNF385D, ZNF521, ZNF706, ZNHIT1
Column: elife-78517-fig1-data5.xlsx-Capillary-Vein-Symbol

Genes (1114): A2M, A4GALT, ABCB1, ABHD17A, ABHD2, ABLIM1, ACACB, ACE, ACKR1, ACKR3, ACTB, ACTN1, ACTN4, ADAM10, ADAMTS1, ADAMTS6, ADCY4, ADD1, ADGRA2, ADGRF5, ADGRG1, ADGRG6, ADGRL2, ADGRL4, ADH5, ADIPOR2, ADIRF, ADM5, ADRA2C, ADRB2, AFDN, AGRN, AHNAK, AHNAK2, AIF1L, AKAP12, AKAP9, AKR1C1, AKR1C2, ALCAM, ALDH1A2, ALDH2, ALKBH7, ALPL, AMD1, AMIGO2, ANAPC11, ANGPT2, ANGPTL2, ANKRD10, ANKRD11, ANKRD12, ANKS1A, ANP32B, ANXA2, ANXA4, AOC3, AP2S1, APCDD1, APLP2, APOD, APOLD1, APP, APRT, AQP1, ARFGEF3, ARHGAP21, ARHGAP26, ARHGAP29, ARID1B, ARL15, ARL4A, ARL4C, ARL6IP1, ARL6IP5, ARPC2, ARPC3, ARPC5L, ARRDC3, ASH1L, ASPH, ASS1, ATF3, ATF4, ATL3, ATOH8, ATOX1, ATP11C, ATP1B3, ATP2A3, ATP2B1, ATP5IF1, ATP5MC3, ATP5MF, ATP5MG, ATP5PF, ATP6V0B, ATRX, ATXN3, AURKAIP1, AVPR2, B2M, BAG3, BAIAP2, BCAM, BCAR1, BCR, BHLHE41, BLCAP, BLOC1S1, BMP4, BMPR2, BMX, BPTF, BSG, BST2, BTBD7, BTF3, BTG1, BTG2, BTNL9, C12orf57, C19orf33, C19orf53, C1orf21, C1orf54, C3orf80, C8orf33, CALCOCO2, CALCRL, CALM1, CALR, CALU, CAMSAP2, CANX, CAPG, CAPN2, CAPNS1, CARD10, CARHSP1, CAST, CAV1, CAV2, CAVIN1, CAVIN2, CAVIN3, CCDC3, CCDC68, CCDC69, CCDC71L, CCDC80, CCDC85B, CCDC88A, CCL14, CCL2, CCL21, CCL23, CCN1, CCN2, CCND1, CCNI, CCT2, CD151, CD300LG, CD302, CD320, CD34, CD40, CD46, CD47, CD55, CD59, CD74, CD79B, CD81, CD93, CD99, CDC25B, CDC42BPB, CDC42EP1, CDC42EP3, CDH5, CDKN1A, CDO1, CDON, CDS2, CDV3, CEBPD, CELF2, CEMIP2, CEP350, CEP85L, CFAP36, CFH, CFL1, CFLAR, CHCHD2, CHD9, CIMAP1B, CLDN11, CLDN15, CLDN5, CLEC14A, CLEC2B, CLEC3B, CLIC1, CLIC4, CLIC5, CLIP1, CLU, CMIP, CMTM8, CNN3, CNST, CNTNAP3B, COBLL1, COL15A1, COL21A1, COL4A1, COL4A2, COLEC12, COX17, COX4I1, COX5A, COX5B, COX7A2, CPE, CPNE2, CPXM2, CREBRF, CRIM1, CRIP1, CRIP2, CRTAC1, CRTAP, CRYBG3, CSDE1, CSF2RB, CST3, CTSH, CTSZ, CTTNBP2, CTTNBP2NL, CX3CL1, CXCL10, CXCL11, CXCL12, CYB5A, CYB5D2, CYBA, CYGB, CYP1A1, CYP1B1, CYSLTR1, CYTL1, DAAM1, DAB2, DACH1, DAD1, DBI, DDIT4, DDX21, DEK, DEPP1, DHRS7, DIAPH1, DIAPH2, DICER1, DIPK2B, DIXDC1, DKK3, DLL1, DLL4, DNTTIP2, DOC2B, DPP7, DPYSL2, DPYSL3, DSTN, DUSP1, DYNC1H1, EBF3, ECE1, EDN1, EDNRB, EEA1, EEF1A1, EEPD1, EFEMP1, EFNA1, EFNB2, EGFL7, EGLN1, EGR1, EHD4, EID1, EIF3D, EIF4A1, EIF4B, EIF5A, ELK3, ELK4, ELN, ELOB, ELOC, EMCN, EMILIN2, EMP3, ENDOD1, ENG, ENO1, ENPP2, ENSA, ENTPD1, EPAS1, EPB41L3, EPHB4, EPHX1, EPS8, EPSTI1, ERAP2, ESAM, ESYT2, ETS1, ETS2, EXOC3L2, EXOC6, EZR, F2R, FABP4, FABP5, FADS3, FAM107A, FAM107B, FAM13C, FAM167B, FAM171A1, FAM241A, FAM3C, FAM89A, FAM89B, FAU, FBLN2, FBLN5, FBN1, FBXO31, FCGRT, FDPS, FEZ2, FGD5, FGF2, FGL2, FHL1, FILIP1, FILIP1L, FKBP11, FLI1, FLNA, FLNB, FLOT1, FLT1, FN1, FNBP1, FNIP2, FOS, FOSB, FOXC1, FOXO1, FOXP1, FRMD4B, FSTL1, FTH1, FXYD5, FYN, FZD4, G0S2, GABARAPL2, GADD45A, GADD45B, GALNT1, GAPDH, GAS6, GATA6, GBP1, GBP4, GCHFR, GDI2, GFOD1, GIMAP4, GIMAP6, GJA4, GJC2, GLS, GMDS, GMFG, GNAI1, GNAL, GNG10, GNG11, GNG12, GOLGA4, GOLGB1, GOLM2, GPIHBP1, GPM6A, GPR146, GPRC5B, GPX4, GRN, GSN, GUK1, H2AZ1, H3-3A, HACD3, HAPLN3, HBEGF, HDGFL3, HEBP2, HEG1, HERPUD1, HES1, HES4, HEY1, HINT1, HLA-A, HLA-B, HLA-C, HLA-DMA, HLA-DMB, HLA-DPA1, HLA-DPB1, HLA-DQA1, HLA-DQA2, HLA-DQB1, HLA-DRA, HLA-DRB1, HLA-DRB5, HLA-E, HLA-F, HMGB1, HMGN3, HMGXB3, HOMER3, HOPX, HOXD9, HRCT1, HSD17B12, HSP90AA1, HSPA1A, HSPA1B, HSPA2, HSPA5, HSPB1, HSPG2, HTRA1, HYAL2, ICAM1, ICAM2, ID1, ID2, ID3, IER2, IER3, IER5L, IFI16, IFI27, IFI27L2, IFI44, IFI44L, IFI6, IFIT1, IFIT2, IFIT3, IFITM1, IFITM2, IFITM3, IFNGR1, IGFBP2, IGFBP3, IGFBP4, IGFBP7, IL13RA1, IL1R1, IL32, IL33, IL3RA, IL6ST, INHBB, INSR, IQCK, IRF2BP2, IRF9, ISG15, ITGA1, ITGA2, ITGA3, ITGA5, ITGB4, ITIH5, ITM2A, ITM2B, ITPR2, ITPRID2, ITSN1, IVNS1ABP, JAG1, JAG2, JAM2, JAM3, JUN, JUNB, JUND, KAT6B, KCTD12, KDR, KLF10, KLF2, KLF4, KLF7, KLF9, KLHL5, KMT2A, KNOP1, KPNB1, KRT10, KRT19, KRT7, LAMA4, LAMB1, LAMB2, LAP3, LAYN, LBH, LDHA, LDLR, LDLRAD4, LFNG, LGALS1, LGALS3, LHX6, LIFR, LIMS1, LMCD1, LMO2, LNX1, LPAR6, LPCAT2, LRIG1, LRP5, LRRC1, LRRC32, LSM7, LSR, LTBP1, LTBP2, LTBP3, LTC4S, LUZP1, LXN, LY6E, LYST, MACF1, MAF, MALT1, MAML2, MAN1A1, MAN1C1, MAOA, MAP1B, MAP1LC3B, MAP3K1, MAP3K3, MARCHF6, MARCKS, MARVELD1, MAST4, MBNL1, MBNL2, MBP, MCFD2, MCTP1, MDFIC, MECOM, MED13L, MEDAG, MEF2C, MEGF6, MEOX2, METRNL, MGLL, MGP, MIDN, MIF, MIMS2, MKNK2, MLEC, MLPH, MMP2, MMP28, MMRN1, MPDZ, MPHOSPH8, MRPL17, MRPL33, MRPL36, MRPL43, MRPS21, MRPS24, MRTFB, MSRB3, MSX1, MT-ATP6, MT-CO1, MT-CO2, MT-CO3, MT-CYB, MT-ND1, MT-ND2, MT-ND3, MT-ND4, MT-ND4L, MT-ND5, MT1M, MTURN, MX1, MX2, MYC, MYDGF, MYH9, MYL6, MYL9, MYO1B, MYOF, MYRIP, N4BP2L2, NAA38, NAV1, NCK1, NDRG1, NDRG4, NDUFA12, NDUFA7, NEBL, NEDD8, NEDD9, NES, NET1, NEURL1B, NFAT5, NFE2L1, NFIA, NHERF2, NHSL2, NIBAN1, NKTR, NME1, NME4, NNMT, NOP10, NOTCH4, NPC2, NQO1, NR2F2, NR4A1, NRARP, NRP1, NRP2, NT5E, NTHL1, NTN4, NTS, NUAK1, NUCB2, NUCKS1, NUDCD2, NUDT14, NUDT3, NUDT4, NUMA1, NUPR1, OAZ2, OCIAD2, OLFM1, ORAI1, OSBPL1A, PABPC4, PACSIN2, PALLD, PALM2AKAP2, PALMD, PAM, PARD6G, PARP14, PARVA, PBX1, PCBD1, PCBP2, PCDH19, PCSK5, PCYOX1, PDCD6, PDE2A, PDE4D, PDGFB, PDIA3, PDIA5, PDLIM2, PDLIM4, PDLIM5, PDLIM7, PECAM1, PELI2, PEPD, PERP, PFDN1, PFKP, PFN1, PGF, PGM5, PHACTR2, PHIP, PHLDA1, PHPT1, PICALM, PIEZO1, PIK3C2B, PIK3R3, PIR, PITPNC1, PJA2, PKIG, PKM, PLAC9, PLAT, PLCB1, PLCB4, PLCXD3, PLEC, PLK2, PLLP, PLP2, PLPP1, PLPP3, PLS3, PLSCR4, PLVAP, PLXDC2, PLXNA4, PLXND1, PNP, PNPLA2, PODXL, POLE4, POLR2J3, POMP, PPA1, PPDPF, PPFIBP1, PPIB, PPL, PPP1R14A, PPP1R14B, PPP3CA, PRCP, PRDX4, PRDX5, PREX1, PREX2, PRKAG2, PRKAR1A, PRMT1, PROX1, PRSS23, PRXL2A, PSMA2, PSMA7, PSMB2, PSMB5, PSMB8, PSMB9, PSMD8, PSME1, PSME2, PTBP3, PTGIS, PTGS2, PTMA, PTMS, PTP4A3, PTPN12, PTPRB, PTPRE, PTPRG, PTPRK, PTTG1IP, PUM1, PXDC1, PXDN, PYURF, RAB11A, RAB11FIP1, RAB13, RAB34, RAB3C, RABAC1, RAC1, RAI14, RALA, RALB, RAMP2, RAMP3, RAP1B, RAPH1, RASA4, RASGRF2, RASSF8, RASSF9, RB1CC1, RBM17, RBP7, RBPMS, RCAN1, RCAN2, RDX, RELL1, RERE, RFLNB, RFTN2, RGCC, RGS16, RGS3, RHOA, RHOB, RHOC, RILPL2, RNASE1, RNF115, RNF145, RNF7, RO60, ROBO4, RPGR, RPL10, RPL12, RPL17, RPL18A, RPL28, RPL29, RPL36A, RPL41, RPL8, RPLP0, RPS11, RPS13, RPS14, RPS19, RPS2, RPS20, RPS28, RPS4Y1, RPS5, RPS7, RPS8, RPS9, RPSA, RRAS, RRBP1, RSAD2, RSF1, RSPO3, RTN3, RUNDC3B, RUNX1T1, RWDD1, RYR3, S100A10, S100A16, S100A4, S100A6, S1PR1, SAMD5, SAP18, SAT1, SCARA3, SCARB1, SCN1B, SCN3B, SDF2L1, SEC14L1, SEC61B, SELENOM, SELENOW, SELP, SEMA3G, SEMA6A, SEMA6B, SEPTIN11, SERINC1, SERINC3, SERPINB1, SERPINB6, SERPINE1, SERPINE2, SERPING1, SERPINH1, SERTAD1, SESN3, SET, SGK1, SGMS2, SH3BGRL2, SH3BGRL3, SH3BP2, SIN3B, SKI, SKIL, SLC12A2, SLC14A1, SLC16A14, SLC29A1, SLC38A1, SLC38A2, SLC40A1, SLC41A3, SLC44A1, SLC44A2, SLC50A1, SLCO2A1, SLCO2B1, SLFN5, SLPI, SMAD1, SMAD9, SMURF2, SNAI1, SNCA, SNCG, SNED1, SNRPB, SNRPG, SNTB2, SNU13, SNX3, SOCS2, SOCS3, SOD2, SORBS2, SORT1, SOX17, SOX4, SP110, SPARC, SPARCL1, SPATA13, SPECC1, SPEN, SPHK1, SPPL2A, SPRY1, SPTAN1, SPTBN1, SPTLC2, SRGN, SRP14, SRRM1, ST3GAL1, ST8SIA6, STAB1, STARD9, STC1, STK17A, STK25, STMN1, STOM, STX7, SULF1, SUN2, SWAP70, SYNE1, SYNE2, SYNGR2, SYT1, SYT15, TACC1, TACR1, TACSTD2, TAF15, TAGLN, TAGLN2, TAP1, TBX1, TCEAL9, TCF25, TCF4, TCIM, TCN2, TEAD1, TEK, TESC, TFF3, TFPI, TGFBR2, TGFBR3, THBD, THRB, THSD7A, TIE1, TIMM8B, TIMP1, TIMP2, TIMP3, TLE4, TLK1, TLL1, TLN1, TM4SF1, TM4SF18, TM9SF3, TMEM178A, TMEM204, TMEM43, TMEM47, TMOD1, TMOD2, TMOD3, TMSB10, TMSB4X, TMT1A, TNFRSF1B, TNFRSF6B, TNFSF10, TNFSF12, TNRC6A, TNRC6B, TOMM7, TOX2, TP53I11, TPD52, TPD52L1, TPM1, TPM4, TPST2, TPT1, TRABD2B, TRAM1, TRAPPC6A, TRIM16, TRIM56, TSC22D1, TSC22D3, TSHZ2, TSNAX, TSPAN12, TSPAN13, TSPAN15, TSPAN18, TSPYL2, TTC3, TUBA1A, TUBA1C, TUBA4A, TUBB, TUSC3, TXNDC5, TXNIP, TYMP, UACA, UBALD2, UBB, UBC, UBE2J1, UBL3, UBL5, UBN1, UGP2, UHRF2, UQCRB, VAMP3, VAMP5, VAT1, VCAN, VEGFC, VMP1, VPS35, VSIR, VWA1, VWF, WDFY1, WNK1, WSB1, WWP1, WWTR1, XAF1, XIAP, XPO1, XRN2, YAP1, YBX3, YWHAH, YWHAZ, ZBTB20, ZBTB38, ZC3H13, ZDHHC17, ZFAND5, ZFHX3, ZFP36, ZFP36L1, ZFP36L2, ZFYVE21, ZMIZ1, ZNF385D, ZNF521, ZNF706
Column: elife-78517-fig1-data5.xlsx-Vein-Symbol

Paper: PMC9348850 (part 3 of 3)
